Paper: PMC4013140
Source: Rummagene, which extracts columns of genes from supplementary tables. Genes are given as human symbols even where the study used another organism, and not in the table's order.

Column: pone.0096698.s002.docx-0-Genes
Caption: cDNA using AMV Reverse Transcriptase (Promega, Madison, USA). Primers used are as listed in **Table S1**  Primers used for RT-PCR.(DOCX)  Click here for additional data file
Genes (5): PROM1 SMAD2 POU5F1 THY1 CD44
